Source: Rummagene, which extracts columns of genes from supplementary tables. Genes are given as human symbols even where the study used another organism, and not in the table's order.

Genes (10): F5, F10, F9, F3, ATP5PF, F8, MAMLD1, F11, F7, F2
Column: pharmaceutics-12-00199.nxml--Formulation_Code
Caption: (Y2: SV). The composition and characteristics of the prepared formulations (F1→18) are shown in **Table 1**  A 32 × 21 full factorial experimental design for the effect of formulation/process variables on the particle size (PS) and span value (SV) of FA-NCF1F2F3F4F5F6F7F8F9F10F11*F12F13F14F15F16F17F18

Paper: PMC7150744
